Paper: PMC3612052
Gene lists read by software from the paper's tables and supplementary files (Rummagene). Names were converted to human gene symbols, whatever the organism studied; row order is not kept.

Column: pone.0060569.pdf-1-Unnamed_6
Genes (8): AGA CGA FBN2 GLS GLYAT MPG QPCT TGM2
